Paper: PMC2804676
Gene lists read by software from the paper's tables and supplementary files (Rummagene). Names were converted to human gene symbols, whatever the organism studied; row order is not kept.

Column: 1757-2215-2-21.nxml--Gene
Caption: tumors often express more mucins than benign and borderline ovarian tumors. Different studies (Table **3**)  Comparative expression profile of mucins in different stages and histological types of ovarian cancerMUC1MUC2MUC3MUC4MUC5ACMUC5BMUC13CA125/MUC16MUC17
Genes (7): MUC1 MUC13 MUC17 MUC2 MUC4 MUC5AC MUC5B
